Paper: PMC3273898
Source: Rummagene, which extracts columns of genes from supplementary tables. Genes are given as human symbols even where the study used another organism, and not in the table's order.

Column: aging-03-1178-s001.xls-Suppl_Table_1-Supplementary_Table_1_List_of_CS-associated_genes
Caption: about a list of 262 human genes identified as being associated with CS (see **Suppl. Table 1**)
Genes (253): NR4A3 PHLDA1 WNT3A FGF2 ERCC4 CDK2 RAB27B CIP2A WNT2 PNPT1 LMNB1 CBX8 IGF1 EHF ALOX15B HSPB2 WRN MAP2K2 MORC3 MYC CDKN2A PSAP ZNF148 SYK BMP4 PPP1CA CHEK2 HRAS CDK4 ARID3A CDK6 TGFA SFN RUNX1 NINJ1 SP1 MMP9 FOXM1 SMURF2 IL1B LOXL2 IL1RN MAP2K1 RBP2 GPX1 RUVBL2 ESR2 MAP2K7 SMARCB1 EWSR1 BHLHE40 RPS6KA6 RPLP1 MRE11 PLA2G2A SOX5 PSMD14 MOS PLA2R1 HIRA EZH2 SMARCA4 TP53 SERPINE1 CASP3 CBX7 CXCL1 JDP2 CD28 ZMPSTE24 GLB1 IRF7 FOS SKP2 BMI1 SLC13A3 POT1 BRCA2 IGFBP7 RSL1D1 DHCR24 PTTG1 CDKN2B IRF3 SENP7 STUB1 MMP2 TOP1 GJA1 SUZ12 MST1R SENP1 BCL6 ITGB4 DEK WT1 TGFB1 SHC1 ICAM1 RAC1 NFE2L2 CCN1 ABI3BP LIG4 PPP1R15A SOCS1 FBXO31 HELLS BRD7 ATM BTG2 VHL CD82 RBX1 ETS1 MXD4 ING1 YBX1 CDKN1A SUPT5H ELOA TXN IFNG TBX2 CEBPB HIVEP1 VEGFA EGR1 RB1 CAV1 RAF1 TMPRSS11A BUB1B BACH1 YPEL3 DNAJA3 LMNA TXNIP TERT LEO1 S100A6 TERF1 NUAK1 IGFBP6 BRAF TP63 CCND1 BRCA1 PRPF19 GNL3 CSNK2A1 E2F1 GCLM PCGF2 RNASEL ZFP36 MAPKAPK5 AGTRAP XRCC5 CENPA FGF1 SKIL GADD45A IL15 IGFBP1 SERTAD1 MAPK1 KRAS BTG1 TERF2 SERPINB5 SIRT1 ECRG4 BLVRA SPIN1 EIF4E MDM2 MECP2 HSPA9 TGFB2 SOD1 PRDX2 PML TNFSF13 CDKN1B IGFBP5 CHD5 ID1 PTEN GNG11 OTX2 TAGLN TGFB1I1 MAP2K6 PIM1 CDKN2AIP DUSP3 OCLN BCL2 IGFBP3 PCNA NPM1 IGFBP2 TNFSF15 ASF1A PPM1D SENP2 AGT ETS2 TP53BP1 DDB2 PRKCD NEK6 PBRM1 NFYA IL1A HEPACAM WNT16 HSPA1A H2AX PIAS4 MARCHF5 PEX19 CTSK TADA3 FOXO3 STK11 KL DKC1 TACC3 ERCC1 STAC AURKA CDKN1C NOX4 CHEK1 ATR SIN3B TBX3 IRF5 TP73 ENDOG JUND SREBF1 KCNJ12 IFNB1 PER2 ILK PDZD2 CPEB1 SRC POU1F1 CXCL8
